Source: Rummagene, which extracts columns of genes from supplementary tables. Genes are given as human symbols even where the study used another organism, and not in the table's order.

Genes (10): IL6 MMP9 AQP9 ARG1 HPRT1 MRC1 VEGFA CD83 CD163 IL10
Column: mmc2.docx-0-Genes
Caption: Multimedia component 2

Paper: PMC9372591
